Paper: PMC11898489
Source: Rummagene, which extracts columns of genes from supplementary tables. Genes are given as human symbols even where the study used another organism, and not in the table's order.

Column: cancers-17-00790.nxml-Table_1-Gene_Name
Genes (7): HIF1A, JUNB, MYC, SOX2, STAT1, TGFB1, TIMP1
